Paper: PMC7178972
Source: Rummagene, which extracts columns of genes from supplementary tables. Genes are given as human symbols even where the study used another organism, and not in the table's order.

Column: 13287_2020_1666_MOESM3_ESM.doc-0-Antibody
Caption: dissociated in lysis buffer (Beyotime Biotechnology, China). After extracting the protein from the cells, **2**  Additional file 3: Table S2. Information regarding the western blot antibodies
Genes (7): AMH CYP19A1 FOXL2 FSHR GAPDH NANOG POU5F1
